Paper: PMC10086248
Source: Rummagene, which extracts columns of genes from supplementary tables. Genes are given as human symbols even where the study used another organism, and not in the table's order.

Column: fimmu-14-1148111.nxml--Immune_Checkpoint
Caption: ICs in both T cells and NK cells is summarized in Figure 1 and **Table 1**  ICs and their roles on T cell and NK cell functionsPD-1CTLA-4TIM-3LAG-3TIGITBTLA2B4OX404-1BBICOSGITR
Genes (6): ICOS BTLA TIGIT CTLA4 TNFRSF18 TNFRSF4
